Paper: PMC4509977
Gene lists read by software from the paper's tables and supplementary files (Rummagene). Names were converted to human gene symbols, whatever the organism studied; row order is not kept.

Column: v1.xml-Table_4-Mitochondrial_Respiratory_Chain
Genes (13): ATP5F1C ATP5MC1 ATP5MC2 COX5B COX6A2 COX6B1 NDUFA12 NDUFA9 NDUFS2 SDHB SDHC UQCRC1 UQCRFS1
